Gene lists read by software from the paper's tables and supplementary files (Rummagene). Names were converted to human gene symbols, whatever the organism studied; row order is not kept.

Genes (5): CD22, CD33, ERBB2, TNFRSF17, TNFRSF8
Column: antibodies-10-00030.nxml--Unnamed_5
Caption: and two more in 2020, along with several expanded indications for previously approved agents (**Table 1**)  Antibody-drug conjugates approved by the FDACD30HER2CD22CD33CD79bNectin-4Trop-2BCMA

Paper: PMC8395454
